Gene lists read by software from the paper's tables and supplementary files (Rummagene). Names were converted to human gene symbols, whatever the organism studied; row order is not kept.

Genes (6): C2, C3, C4A, C6, C7, C9
Column: ELPS-46--s002.xlsx-SUPPLEMENTARY_TABLE_4-Unnamed_1

Paper: PMC12039170
